Source: Rummagene, which extracts columns of genes from supplementary tables. Genes are given as human symbols even where the study used another organism, and not in the table's order.

Genes (17): CFD C9 CLU CCRL2 CCR4 CD7 CCR3 ACKR4 C2 CD2 CFB CFI CD3E CAMP CCR6 CCR2 C8G
Column: 41467_2024_48980_MOESM1_ESM.pdf-4-Gene

Genes (19): KIR3DL2 CR2 IL17F ICOS DEFB1 CSF2 GZMB IL2 ILF3 IFNB1 CTLA4 KLRD1 CXCR1 IL17B IL5 IL18 IL23R KIR3DL1 IL21
Column: 41467_2024_48980_MOESM1_ESM.pdf-5-Gene

Genes (14): TNFSF18 MASP2 MX1 LAIR1 PDCD1LG2 NOX3 TCF7 NFKBIZ TNFRSF17 TNFSF15 MUC1 STAT2 LILRA6 MBL2
Column: 41467_2024_48980_MOESM1_ESM.pdf-6-Gene

Genes (20): AICDA MAP4K1 CD19 GFI1 RAE1 CD24 IL10 XCR1 IFNG DPP4 CD79A CXCL13 CCL19 CXCR6 MAPDA MAPK11 MS4A1 TYK2 IL11 CD55
Column: 41467_2024_48980_MOESM1_ESM.pdf-7-Gene

Genes (8): ITGA2B IL25 ITGA6 IL4 ICAM1 ZBTB7B IL19 IZUMO1R
Column: 41467_2024_48980_MOESM1_ESM.pdf-8-Gene

Paper: PMC11148085
